Gene lists read by software from the paper's tables and supplementary files (Rummagene). Names were converted to human gene symbols, whatever the organism studied; row order is not kept.

Genes (9): ALK, CTNNB1, JAK1, MYC, PTEN, RB1, SOX2, TERT, TP53
Column: crt-2019-533.nxml--Gene; crt-2019-533.nxml--Unnamed_0
Caption: groups, TP53 mutation was the only driver gene significantly different in our study (p=0.020) (**Table 3**)  The association of driver genes mutation and TACE failure/refractorinessTP53No mutationMutation (+)MYCFGFBRCAJAK1NOTCHSOX2CTNNB1PTENRB1TERT (exons)RASALK

Paper: PMC7373860
